Source: Rummagene, which extracts columns of genes from supplementary tables. Genes are given as human symbols even where the study used another organism, and not in the table's order.

Genes (9): CSF3, CXCL1, CXCL2, CXCL3, CXCL8, GAPDH, IL1B, IL6, TNF
Column: research.0376.f1.docx-1-Gene

Paper: PMC11089278
